Paper: PMC7163584
Gene lists read by software from the paper's tables and supplementary files (Rummagene). Names were converted to human gene symbols, whatever the organism studied; row order is not kept.

Column: CNS-26-527-s001.docx-1-ID
Caption: types of lncRNAs, lincRNA, intronic lncRNA, and antisense lncRNAs were selected using Cuffcompare (Figure **S6**)  Click here for additional data file
Genes (43): LGALSL, RABGGTB, ZNF562, PPBP, PF4, PGRMC1, PF4V1, MAP3K7CL, PPIL2, SV2C, ACRBP, EPB41L4A, MICAL2, CXCL5, CLU, RGS18, ENKUR, NME4, NPTN, CD3D, MORC1, MT-ND1, FBXO33, CD9, TSC22D1, BEND2, JAM3, TMEM69, GORASP2, ZNF708, PUDP, MEIS1, SLFN14, MPIG6B, MMD, B2M, TRMT13, PROS1, LMBR1, SGF29, ECSCR, SEMA4D, MED12L

Column: CNS-26-527.nxml--Target_genes
Caption: of action of lncRNAs and their target genes, we predicted the target genes for lnc‐MKRN**2**  Target genes of lnc‐MKRN2‐42:1BTDAL354828.2RP11‐345J4.3ZNF428MKNK1TMEM78AC004076.7ARHGAP8EIF4ERP11‐347C12.3CENPLMETTL5AL354828.1PACRG
Genes (8): MKNK1, METTL5, PACRG, ZNF428, CENPL, ARHGAP8, BTD, EIF4E
